Paper: PMC6905408
Source: Rummagene, which extracts columns of genes from supplementary tables. Genes are given as human symbols even where the study used another organism, and not in the table's order.

Column: Table_1.docx-0-Top_10_Upregulated_Genes
Caption: (GSE138535), revealed that TDO2 gene expression was strongly downregulated upon HIF1α stabilization (Figure 3A, **Supplementary Table 2**)  Top differentially regulated genes in A172 GBM cells 24 h post-exposure to 3 mM DMOG  Click here for additional data file
Genes (9): ALDOC DEPP1 EGLN3 ENO2 IGFBP3 NDRG1 PDK1 RNASE4 STC1

Column: Table_1.docx-0-Top_10_Downregulated_Genes
Genes (10): CCL2 DEPTOR PHACTR1 PIK3R3 RGS16 SELENOP SPTLC3 TAF9B TDO2 TLR3

Column: Table_1.docx-1-Top_10_Upregulated_Genes
Genes (10): ANGPTL4 DDIT4 DEPP1 EFCAB3 HK2 NDRG1 RIMKLA RORA SH2D1B ZP1

Column: Table_1.docx-1-Top_10_Downregulated_Genes
Genes (10): CD70 DIRAS3 ETV1 GASK1B HNMT LRATD2 LRIG3 OAS1 TDO2 ZSCAN31
